Gene lists read by software from the paper's tables and supplementary files (Rummagene). Names were converted to human gene symbols, whatever the organism studied; row order is not kept.

Genes (17): ABCC2, ADM2, ASB9, BIK, ECEL1, EGFL8, FSTL5, MT2A, NDP, NLRP2, PLP1, PPP1R17, PTGS2, SLC45A2, SMOC1, TBX2, ZNF300
Column: pone.0084547.s008.docx-0-Unnamed_0
Caption: differentiation experiments utilizing our 8 core cell lines in biological triplicates for each experiment (**Table S2**)  qPCR Validation of Gene Expression Profile hits. (DOCX)  Click here for additional data file

Paper: PMC3885572
